Gene lists read by software from the paper's tables and supplementary files (Rummagene). Names were converted to human gene symbols, whatever the organism studied; row order is not kept.

Genes (25): CPSF6, PPP4R3A, YY1, ATXN3, MAPK1IP1L, FANCM, PSMD10, TAB2, EXD2, KPNA1, SETD3, RCOR1, AP5M1, CPSF2, WDR20, SIKE1, SRRM1, ALKBH1, FCF1, EXOC5, RIMOC1, SRP54, ZNF410, HNRNPU, PPP2R5E
Column: cancers-17-00792.nxml-Table_2-CCNK_-Correlated_Gene

Genes (25): ZBTB11, RBM27, KRR1, TRA2B, G2E3, PPP1R8, CELF1, ACTR2, DCUN1D1, LIN52, TASOR2, PPIL4, SP3, PALS1, PPM1A, TBCCD1, ARMC8, OPA1, CDC23, HP1BP3, GDAP2, WDR33, RBBP4, SCAF8, TRIP11
Column: cancers-17-00792.nxml-Table_2-CCNK_-Correlated_Gene_1

Paper: PMC11898804
